Paper: PMC5442714
Gene lists read by software from the paper's tables and supplementary files (Rummagene). Names were converted to human gene symbols, whatever the organism studied; row order is not kept.

Column: SCT3-6-1321-s010.docx-3-Primer
Caption: Supporting Information  Click here for additional data file
Genes (18): AFP, CXCR4, CYP1A2, CYP2D6, CYP2E1, CYP3A4, CYP3A7, FOXA2, GAPDH, GATA4, NANOG, PDX1, POU5F1, SDHA, SERPINA1, SOX17, SOX2, WNT3
